Source: Rummagene, which extracts columns of genes from supplementary tables. Genes are given as human symbols even where the study used another organism, and not in the table's order.

Genes (20): UMPS, RPIA, DHODH, SLC7A8, UEVLD, PTPMT1, CMPK1, CRLS1, B4GALT2, SULT2A1, KDSR, FUT1, GCSH, SLC2A13, ACOX1, SLC27A4, FH, PGS1, CAD, HMGCS1
Column: FEB4-13-2172-s001.xlsx-VBOF_included_Lipids-Unnamed_1
Caption: in Table 3. We also identified many combinations for HV models that included (Table **S7**)  Table S7. Optimal combinations of two‐target enzymes with a viral biomass reaction that includes the stoichiometry of lipids. Table S8. Optimal combinations of two‐target enzymes with a viral biomass reaction that does not include the stoichiometry of lipids  Click here for additional data file

Genes (14): UQCR11, PGS1, PTDSS1, HMGCR, RPIA, UMPS, FH, CRLS1, SLC2A13, NME3, HADHA, DLST, MOXD1, PTPMT1
Column: FEB4-13-2172-s001.xlsx-VBOF_included_Lipids-Unnamed_5

Genes (12): SLCO1B3, FUT1, UMPS, PGS1, CAD, DHODH, PTPMT1, FH, GPAT4, KDSR, CRLS1, SLC2A13
Column: FEB4-13-2172-s001.xlsx-VBOF_without_viral_lipids-Unnamed_1

Genes (13): DHODH, SLC2A13, PTDSS1, UMPS, UQCR11, HMGCS1, CMPK1, RPIA, HMGCR, FH, HAO1, ECHS1, PGS1
Column: FEB4-13-2172-s001.xlsx-VBOF_without_viral_lipids-Unnamed_5

Genes (5): CEPT1, SPTLC1, PTDSS1, SLC2A13, PGS1
Column: FEB4-13-2172-s001.xlsx-VBOF_without_viral_lipids-Unnamed_7

Genes (14): HMGCR, SLC2A13, RPIA, CAD, DHODH, CMPK1, UMPS, FH, PTDSS1, PGS1, PTPMT1, HMGCS1, KDSR, CRLS1
Column: FEB4-13-2172.nxml--Gene
Caption: To identify optimal antiviral enzymes, the NHDE algorithm [**2**]  One‐target enzymes responsible for the reduction of the viral biomass growth rate within the AVTD framework. The symbols ↓ and Δ refer to the downregulation and knockout, respectively, of an enzyme. The superscripts ♣ and ♥ indicate that an enzyme has duplicate enzymes and isozymes, respectively, in the model. * indicates a complex enzyme. VBR, VBGR, and VATP represent the viral biomass reaction (VBR) and its corresponding biomass growth rate, and ATP production rate of treated HV cellsVBGRDHODH(CTPS1, CTPS2)♣KDSR(SPTLC1, SPTLC2, SPTLC3)*PTDSS1UMPSCADSLC2A13CRLS1PGS1PTPMT1CMPK1(PLD2, PLD1, PLD3, PLD6)♥FHHMGCS1(GMPR2, GMPR)♣HMGCRRPIA(ENO1, ENO2, ENO3)♣(PGK1, PGK2, MIA3)♣(BPGM, PGAM1, PGAM2)♣(GAPDH, GPADHS)♣(CEPT1, SELENOI)♥

Paper: PMC10699103
